Paper: PMC11546515
Source: Rummagene, which extracts columns of genes from supplementary tables. Genes are given as human symbols even where the study used another organism, and not in the table's order.

Column: ijms-25-11794.nxml-Table_1-Disease
Genes (7): JPH3 DMPK NOTCH2NLC FXN CCT3 YEATS2 HTT
